Paper: PMC12840052
Source: Rummagene, which extracts columns of genes from supplementary tables. Genes are given as human symbols even where the study used another organism, and not in the table's order.

Column: cimb-48-00079.nxml-Table_4-Target_Axes
Genes (5): CCR2, CCR4, CCR5, CCR6, CXCR4
